Paper: PMC6687654
Gene lists read by software from the paper's tables and supplementary files (Rummagene). Names were converted to human gene symbols, whatever the organism studied; row order is not kept.

Column: MGG3-7-e827.nxml--Gene
Caption: 2a. In addition, posterior hypospadias accounted for 52% of patients, middle hypospadias accounted for **3**  Clinical data of patients with genetic variants by gene‐targeted NGSCryptorchidismSRD5A2Left hydroceleARPenoscrotal transpositionZFPM2PROKR2BMP4CHD7HOXD13GLI3
Genes (8): AR CHD7 PROKR2 HOXD13 ZFPM2 SRD5A2 GLI3 BMP4
